Gene lists read by software from the paper's tables and supplementary files (Rummagene). Names were converted to human gene symbols, whatever the organism studied; row order is not kept.

Genes (8): KRT1, KRT10, KRT3, KRT4, KRT5, KRT7, KRT9, YES1
Column: 44446_2025_Article_2.nxml-Table_3-S_No

Paper: PMC12102031
